Paper: PMC8152502
Gene lists read by software from the paper's tables and supplementary files (Rummagene). Names were converted to human gene symbols, whatever the organism studied; row order is not kept.

Column: ijms-22-05154.nxml--Genes
Caption: 25 published studies [41,42,43,44,45,46,47,48,49,50,51,52,53,54,55,56,57,58,59,60,61,62,63,64,65], in which these minigene systems were used (Table 1 and **Table 2**)  Experimental setup for the minigene assays applied in the 25 studiesGATA1ACVRL1BRD8CHRM3SS18L1, CAP1, IFT122SCN1AEZH2IFT52ABCA4, GUCY2D, PDE6B, MERTK, SCN2A, ABHD12, CRYBA1, DNAH11, CFTR,RPGR, MYBPC3, TRPM1GenesDPM2,TAF1, RALGPS1, PBRM1, CRHR1DONSONCHD7TERTSLC6A1SLC12A2NUP160, CCDC110, BPIFC, SLC2A9, CD58TNFRSF1ACFTRPOLA1DBF4B, MYO18A b, POLB, MAPT,SYKCDH23, SLC9A3R1EFTUD2EYA4Lrp8 a,Grin1 aZNF638
Genes (18): DONSON BRD8 ACVRL1 CHRM3 SLC12A2 TERT CFTR EZH2 TNFRSF1A POLA1 CHD7 EYA4 SLC6A1 IFT52 SCN1A GATA1 ZNF638 EFTUD2
